Paper: PMC7329352
Source: Rummagene, which extracts columns of genes from supplementary tables. Genes are given as human symbols even where the study used another organism, and not in the table's order.

Column: BST-48-1199.nxml--Gene
Caption: [9,10]. This review will focus on a sub-set of the most recently identified ones (**Table 1**)  Summary of genes surveyed in the review showing their associated developmental disorder, inheritance and variant typesDCPSEDC3DDX6DDX3XDHX30DDX59DHX16DHX34DHX37DDX54CNOT1CNOT2CNOT3
Genes (13): CNOT1, CNOT2, CNOT3, DCPS, DDX3X, DDX54, DDX59, DDX6, DHX16, DHX30, DHX34, DHX37, EDC3
